Source: Rummagene, which extracts columns of genes from supplementary tables. Genes are given as human symbols even where the study used another organism, and not in the table's order.

Genes (6): YBX3, U2AF2, U2AF1, GRWD1, IGF2BP2, IGF2BP1
Column: elife-91783-supp5.xlsx-Sheet1-Table_S5; elife-91783-supp5.xlsx-Sheet1-Unnamed_1

Paper: PMC11265796
